Paper: PMC10636045 (part 2 of 3)
Source: Rummagene, which extracts columns of genes from supplementary tables. Genes are given as human symbols even where the study used another organism, and not in the table's order.

Column: 41514_2023_122_MOESM1_ESM.xlsx-supplementary_table_4-age_r_-0_7
Caption: transcript as bait was re-calculated using donor age as a covariate. This approach identified 75**2**  Supplementary dataset
Genes (2213): NRSN2 CORO1B MARVELD1 STOML1 KATNIP FAM168A KDELR2 CCDC17 COL4A1 COG7 PNMA8B ARMCX5-GPRASP2 ESYT1 MED15 WDR13 FAHD1 NECAB3 COL4A2 STON2 PPP1R13B EIF4G1 CXXC5 DDOST KCNIP2 ACTL10 ATP13A2 ABCD4 WDR91 RTL8A B4GALT2 IP6K1 ACP2 CUEDC2 EHMT1 H4C4 OSBPL7 EFHC1 P4HTM TCN2 LRRC14 RELT TRIOBP NFIC WBP1L CEP68 SAP130 ABHD16A FAM193A TMEM268 THPO ASTN2 BCL7C WNK2 PKNOX1 RUBCN CPT1A ELOVL2 PSMC3 EFNA4 MYORG HES6 POLL GPS1 CABLES1 PEX14 SAXO2 ZDHHC3 SLC29A4 DLGAP4 BCAR3 PPP1R16A PNPLA7 PLXNA3 PSMF1 PABPC4 RAD23A MAN1B1 CACNB1 CCDC74A SLC25A19 MYO9B SMG9 SLC27A3 TP53 HNRNPL ABCG4 AGTRAP MTX1 ARHGEF10L CREBBP AIFM3 HECTD4 RRP12 KIF22 RAB11FIP5 RPS15 SMPD2 NUDT14 ABTB2 PPP6R2 IFT27 DNMT1 BLTP2 WWOX LYNX1 NID1 PHF19 LTBR CYP2J2 PAFAH1B3 TYK2 SEMA4A PTPRS ALG3 FAM149A MAPKBP1 CHD3 CSRP1 SLC66A1 MSN UBA7 DCLK2 BCOR TRAP1 PLD3 MYBBP1A UPF1 CADM1 VRK3 R3HDM4 CACNB2 PPP1CA UNC45A MRPL53 SGSM3 MPV17L2 RASSF4 DNAJC5 ATG9A RXRB CLK3 TPCN1 TCOF1 ALDOB CAMK2B LMAN2 ETFB RRP9 MAVS SPRING1 STAT5B EPAS1 TMEM129 TMEM38A CLTCL1 TMEM39B ZNF609 MAPK11 ARID1B SCUBE1 ALDOA SGO1 MAN1C1 ZNF444 TUBB3 CLIP3 TBX19 MOGS AREL1 SPEG BRINP2 ZFAND2B SLC2A8 PLA2G15 TOM1L2 B3GAT3 TPRA1 ASCC2 KLC4 NMRAL1 OSBP2 SEMA3B KCNJ16 ZDHHC7 MYO18A SLC43A2 GNPTG MUL1 FRMD4A LRRC4B PCDH1 SOD3 OXTR SHARPIN USP11 ARFGAP2 POLR2E BSN LZTS2 SGSH TPPP3 ZNF71 PRPF6 SLC50A1 NAGLU RPL8 GEMIN4 PLXNB2 IFRD2 NECTIN1 RUNDC3A RMND5B DRC4 EXOSC4 TECPR2 MAF1 DDX56 TSNAXIP1 UBAP1L SLC38A3 FUOM EPHB2 PANX2 DGKG ERGIC1 DCTN1 SLITRK2 TUBB2A FAM131C HID1 PRICKLE4 R3HCC1 PPP1R3G DPH1 NUP214 CTF1 S1PR1 QTRT1 RNF213 CLEC16A RAB11FIP4 SORCS2 MPG MYO1C MIDEAS TAF5L FKBP2 MTMR10 BOP1 LRRC37A SHB NUTM2D PTPN23 LPCAT4 CAPN10 EFEMP2 PRRC2B TFIP11 TMEM115 KHSRP TCF20 TTC12 SORBS3 MN1 TMEM184B PTGES2 ILF3 TMEM51 RHOBTB2 KCNC4 SART1 ZNF142 PKN1 ENTPD4 FARSA CXCL14 HPS1 H1-4 OPA3 TIGAR HTT GPN2 ARHGEF40 NUP62 SGTA MADD CYC1 RAB40C ACAD8 NT5C TENM4 CLCN7 MRPS34 EHD1 CSNK2A1 INTS11 CCDC86 FLYWCH1 DAB2IP CLIP2 SNX32 SCAMP5 NCDN MRPL4 TSPO STK24 FASTK SHFL SIGIRR MEPCE SERPINH1 ADAMTS17 TRAPPC9 PTK7 MPP2 NADK PCDHAC2 WIPI2 CASP2 TRAF2 NUDT17 PCDH7 SLC7A5 ATP13A1 MASP1 JMJD8 SPRN PTGDS POLR3H SH2B1 PTPRF CTIF FAM20C NADSYN1 PSD2 PTPRG PAXX MAPK8IP1 CDK2AP2 PGGHG BCKDHA IRF2 NBPF11 LMTK2 YJU2B MKNK2 SPATA2 ZBTB7B ANKRD13D MPST ZNF827 PRKD2 TMEM59L PCED1A SLC8B1 CMIP RFNG GRN PCBP4 NWD1 NFRKB SZT2 PHLPP1 LDHD KIAA0930 COL18A1 MXD4 SLC25A39 PREB TSR3 NOSIP TMEM222 PTDSS2 UBXN11 NTM KCNA4 KCTD13 RHBDD3 GRIK4 SMG6 KIF21B TMPRSS5 CGRRF1 GORASP1 KLHDC9 MRPS9 ZNF672 HDHD3 GPR68 NOP16 MAST3 MCM5 ACTN4 STRIP1 PHF21A TWF2 GOLGA2 SLC22A6 MAPKAPK3 CHFR METTL22 UROD DNAJB5 ADA2 TNIP1 PEDS1 STMN3 H1-2 TOM1 RILP RNPEPL1 MTCL2 MVB12B BAX KRABD3 DLG5 ZNF574 SLC68A1 TRIM32 LONP1 PODNL1 ST3GAL3 NRXN2 B4GALT7 UCKL1 IGFBP7 G6PC3 TECR ACOT7 PGP LARS2 ZSWIM8 DDB1 CHRD LHX2 TTC23 COL27A1 MGAT3 MLC1 CD151 CAMK2G NYNRIN RHBDD2 HK1 MLLT1 STIM1 EPS15L1 RHBDL3 NRROS HERC2 MOV10 ADORA2B NABP2 ZNF70 APBB1 REPIN1 LOXL1 VPS33B AIP NINJ1 CACNA1A DNMBP TST CCDC97 MLX PUS1 H6PD AUTS2 SIPA1L3 VAC14 CCNF PRMT2IP MINK1 BET1L ALDH3B1 MVK ZNF423 NR2F6 PAQR4 ZNF513 CTDSP1 PERP FBXW9 SKIC2 BRSK1 KPTN PRRT2 PER1 RHBDF1 AK1 HEPACAM GUK1 TRAFD1 FAM3A MYL11 TMEM161A ENTR1 ABCF3 PLXNA1 TANC2 CBX6 VPS11 MROH1 XYLT2 CRLF1 PALM FBXL6 TBC1D25 SLC35A4 PSMD13 SYNGR1 FRMD8 ARF1 ALKBH7 YIF1B ATOSB INPP4A CUEDC1 KCNIP1 SCAMP2 BMP1 POGZ ARSF PLEKHM2 HGH1 SARDH FARP2 AMER2 PSAP RPUSD3 NPLOC4 TUBGCP2 PREX1 ATP1A2 GPATCH1 MDC1 NAV1 SFXN5 EIF2D UBXN6 DPH7 CIZ1 TOE1 MED12 DNAI3 MORC2 EIF2B5 CD320 TICAM1 TUFM PHYHD1 WFS1 ARRB1 SLC39A13 NACAD FTSJ3 CSPG5 FHOD3 SLC22A23 TNC CHMP1A AGO2 PACS1 RIN1 HCFC1 GRID1 PEX11B CHPF ARHGEF17 SENP3 PTGFRN PABPC1L ITPK1 MST1 PDPR PTK2B RFXANK CAPN1 PEF1 COQ8A GBA2 PPM1F SSH1 AARS2 GATC FOXO3 NRG2 KDM5C DCAF15 DHX38 SLC12A7 SPTLC1 PRKCSH AXDND1 NISCH RANGAP1 ZNF862 POMGNT2 SMARCA4 SHF CFAP410 CAMTA2 WDR20 BCKDK MFGE8 XAB2 PACS2 PLAC9 KLF13 NRBP2 NDRG4 EHD4 APBA2 TUT1 MOK SLC23A2 SEMA4B NDUFA10 CCDC8 TEX261 ABI1 ZNF710 SLC4A8 SNPH TMEM231 PIK3R2 KAT8 CRMP1 BBS1 OGDHL TESK1 NSDHL LRRN2 BTBD17 ST3GAL1 LARP1 VSIR ACSF3 PKNOX2 MAGED4B INF2 TJAP1 UBQLN2 TRIM7 MRPL14 CBS ACOT11 ANKRD27 CACNG7 PDIA4 SNTA1 PIGS SEC16A TMED1 MRPL13 LTBP3 ITGA3 SIRPA NDUFA13 ABHD12 SPACA9 HYAL2 NKAIN4 POLR2L ABR TRMT2A HMOX2 PI4KA CRY2 WNT7B CSK CDH4 NPR2 RRP8 KDM8 KLF15 NUDT1 RASA3 SH2B2 DAPK3 PLEKHO2 ABCD2 RTL10 CEP85L ADAMTS10 AMPD2 TMEM91 RGS3 SCUBE2 ZNF688 MAPKAPK2 KANSL1 RAPGEF3 LRRC4 KIAA1958 BCORL1 GPR162 COPE ECH1 SLC38A7 STUB1 PCYT2 USP6 COX5B CLCN6 GRTP1 RIC8A FGFRL1 ADD1 SPRED2 UBR4 TMEM141 GRM3 ALK ZNF385A LGMN SERPING1 H2AC6 RBCK1 PIGQ CSNK1D MAPK7 DISP3 PTN CRAMP1 TET3 TMEM108 CELSR2 RCC2 PDE6D POLR2A DBP ZMIZ1 OAZ1 ABCB8 SLC2A4RG SLC6A9 ZNF335 MCRIP1 HHIPL1 XRCC3 ZBTB47 DTNBP1 RUVBL2 LRSAM1 ENKUR BCAT2 B3GAT1 SRRT MIGA2 ZBED3 MMD2 MTSS2 SMOX PMP22 ADGRB1 OLFM2 NEK8 DEGS1 ASB13 ACD HNRNPF SLC35F1 GPSM1 GADD45GIP1 RNF216 CTSD HMGXB3 ARID1A FAXDC2 DDX41 STK35 GALT EPHX1 STK40 UBAP2L TBC1D13 FAM90A1 DIPK1B ASTN1 GJB6 GALNT18 ZNF500 STX1B SFSWAP PTRH1 CARM1 ABHD14A NDUFS6 GRIK5 LFNG PRR12 ZNF282 POFUT4 GAA GRIN2C COASY ACOX2 EVA1C AFG2B PDK2 FKBP15 CACFD1 USP20 GPR176 RAB4B ERI3 NUDT19 DVL3 SLC2A6 RAF1 ACTR1A HEPN1 DNAJC4 C8orf48 SLC41A1 HHLA2 ZBED1 CNOT3 MUC1 DHRS3 FCGRT PTPRJ SULT1A3 MBD3 PLGRKT MAST2 MGRN1 ATOH8 SRCAP ALG12 TOP3B TRAPPC12 TIMP3 ZNF384 SRRM2 CDK16 USB1 CHDH CEP250 PHF12 NUBP2 FADS2 APC2 SYPL1 CADPS SARS2 INSYN1 PYCR2 IGF2R MVD TP53BP2 MED25 SLC44A2 DMPK LIPH TCEA2 ZYX CARD19 RBM19 MAN2B1 SETBP1 USE1 CAPNS1 HOMER2 TMEM63B LRRC41 RCC1L PLXND1 RPS19BP1 NPHP4 MINDY1 TMEM259 TNPO2 GULP1 DAPK1 POLRMT PRR3 ST3GAL4 POU3F4 NAA40 PFKP RING1 PSMD3 TMEM198 CNTNAP3 ZBTB48 EPHB1 PLGLB2 MYH14 SNX29 ARMC5 PDE4B PYGO1 SLC2A12 IL9 EEIG1 MTHFR PRAG1 ZMAT5 ADIPOR1 ANXA6 ACADVL TCF25 FGD1 SMG5 RAB1B SSNA1 CRTC2 FAM234A APEX2 CCM2 IFT140 MDK VEGFA SNRNP200 SP1 RAMP1 ASAP2 ALPL CYB5R3 NOL9 MFSD12 RGL2 MTA1 ATP6V0D1 E2F4 LRRC8C HIRA SLC20A2 VPS4A CASTOR2 FAM167A ZNF532 MTG1 KCNN1 AHCYL2 CYFIP2 SCAP ACSF2 ZDHHC18 TMEM234 CD276 CTDSP2 BRD9 RPUSD2 RTL5 CAT LLGL1 INPPL1 LSS INTS3 PRXL2A RPL36 LUZP1 JUP ANOS1 STK36 ASB8 SIVA1 ARRDC2 TRPC4AP MERTK S100A1 CDIP1 SLC35F6 SDK1 GALE ZNF358 PLEKHJ1 EHMT2 NCKIPSD TRRAP TAC4 CCDC177 RRP7A GSTK1 LZTR1 ITGA5 ELMO2 PPARD IKBKG MAPT ADGRG1 MTA2 FEM1A PWP2 DTX1 LRP4 SAP30BP TRMT61A ATP6V0E2 ZNF677 KIAA1755 SUN2 BRD4 MXRA8 QPRT ZNF764 ANKS1A MAU2 DCAF5 ZFHX2 MRPS2 OTUD7A SUPT6H NUDT22 MGLL ABCA3 SIPA1 MRPL57 GPAA1 P3H1 ALG1 MYH9 THBS3 ELMOD3 LANCL2 PPP4C CERK JADE2 C12orf57 DYRK1B BRPF3 CLEC18B RAP1GAP ATXN7L1 SH3GL1 NLGN3 LAMA1 TLE3 PDGFRB DNM2 ZIC5 WWC1 ZC3H12C ARNT2 P4HB CNTFR RNH1 HDAC11 PCSK7 GPI SEC13 ROBO3 GPER1 DPF2 GPC1 DEAF1 ST8SIA5 APEH TMPPE NOL12 ADCY9 TRAF7 JAM2 VIPAS39 DNAH1 C19orf53 ISYNA1 NCLN TM9SF4 ATXN2L BTBD2 SUGP2 HHATL ECI1 TMEM175 UBA1 GNA11 FGFR1 DELE1 NTRK3 CUL9 ACACB MED8 NDUFA3 HACL2 DMWD XPO6 MAP2K3 FBRS BAIAP2 MICOS10-NBL1 MOSPD3 KGD4 KLHL26 SAMM50 LRRC3B ATG2A IGSF1 SPDYE8 IQSEC1 SF3A1 PLXNA2 THAP4 PLAGL1 GBF1 ANAPC11 POLR1A ST6GALNAC4 UBIAD1 HDAC4 GMPPA SZRD1 PPP2R1A PNPLA2 IDH3G FXYD1 ARAP1 EXT1 ZNF629 TRIM5 VPS52 CUL7 GBGT1 PSKH1 ADGRB2 SLC35B2 HIRIP3 NCAPD3 GMEB1 INPP1 DNLZ TTC38 POLR2J3 SH3BGRL3 AACS STK17B PLA2G6 RRBP1 S1PR3 GAMT DPP9 SREBF1 STX18 STAU1 R3HDM2 PFKL PIGG SYT11 RGL1 ZNRD2 TANGO2 MTG2 TSC2 AQP5 SF3B5 VAMP2 RAB34 FHIP2B ZFP64 CTNND1 TCHP DHX30 MEN1 CTSA TTYH3 WASHC1 CDK11A IDH2 C20orf96 POR THEM6 MAN2C1 TMEM214 ZBTB45 SLC41A3 PNPLA6 SREBF2 UQCRC1 CLU DGAT1 FOXO3B SUFU SLC1A3 PPP1R9B GRAMD4 C8orf82 CLCN2 RBFOX3 BCL9 NCOA6 POMT2 FBLN2 APCDD1 PLCG1 STH JMJD7 BCL9L LRP3 COX17 ZNF487 ADCY3 DISP2 GPR173 TPP1 KNDC1 ZFPL1 CTNNBIP1 PRPF31 WHRN SMTN PPP5C TGFBRAP1 DMTN CPNE5 E2F1 LRRTM1 ATP1B2 NLRX1 MLXIP GNB1 NCK2 ZSWIM4 KAT2A MMP24 FZD8 ZNF829 PAQR8 HSF1 SCARA3 CDH23 ZNF511 SLC39A7 RNF123 ASAP3 CPSF1 SLC9A1 TTYH1 TAB1 MAP2K7 C1orf35 CHST10 ACY3 CSNK1E NCAN MYO10 MZT2A ATN1 TMUB2 TMEM179B SNRNP70 SEC14L2 SMARCD2 TRAPPC14 POLR3D ADCY6 SLC38A10 PHC1 PICK1 EIF5A SOX13 ARHGAP1 USP19 PLEKHO1 NCAPD2 IGSF11 DNAJC1 POU6F2 SRR STIMATE BICD2 LETM1 HDAC5 PAG1 RNF26 CIAO3 FHL3 ETV6 PML PCOLCE MSH5 MAPK3 GRAMD1B ARHGAP39 SLC2A1 PTCH2 KCTD17 MARK2 TSPYL5 FAM53B COG8 SLC26A11 U2AF1L4 SGF29 RBM42 UNC13A EDF1 OGDH TAPBPL DPM2 HDGFL2 PIN1 SCYL1 ZSCAN22 DNAJB12 D2HGDH SEMA4D NHSL1 FBXW5 TTLL4 EPS8 ERCC2 MT1X ICAM3 LRP1 UNC119 P3H4 SLC6A8 NME6 PLEKHG3 NAPA ARSA PARP3 CD82 CHKB ZNF8 ELOB BOC SPNS1 ARID5A NLGN2 CDH24 SLC16A13 NHERF1 CPNE2 ATG4B NGLY1 PRPF40B ATP2A2 ZNF707 CDKL3 SHISAL2A OR2H2 SLC75A1 LGR6 SLC29A3 TAPBP PDZRN3 LRRC37A2 MSRB1 DDX54 LGALS3BP GCDH ASIC1 MRPS5 NTMT1 GNB2 SSC5D OR1D5 SLC35H1 DHDDS PHGDH NME4 TRIM47 SLC25A22 FJX1 PITPNM2 USP21 HPN TPRG1L PYGM KCNQ2 GPR108 GRK6 VWA1 GRINA NHERF2 SPINK6 ATF6B GIT1 YKT6 BABAM2 NDUFV1 RFX2 RIPOR1 ACKR3 TBC1D3F PLPP1 RAVER1 ELOA SYNGAP1 L3MBTL2 KLC2 SCMH1 NEXMIF DDAH2 FBXW4 COQ8B VTN NAA10 DUS1L SIRAL1 GTF3C5 PIAS4 E4F1 ZFP41 PCIF1 OTUB1 ZNF777 PPP1R10 NUMA1 UNC93B1 MTOR SLC13A5 SIL1 DDX19A GLRB PRELID1 AP1B1 RAB3A POLDIP3 DHX16 MAP3K6 DPAGT1 NEURL4 PDGFC RAB5C ACSS1 SLC45A1 STARD5 FEZF2 NPAS2 ZNF141 BLVRB FPGS ZNF419 ARL8A CD2BP2 TMEM229A ANKRD13B RHOT2 TSPOAP1 GGT7 HPCA ASB6 PDAP1 BEGAIN SYMPK SPOCK2 FLOT2 PRAF2 MON1A PLEKHM1 RABGGTA NEXN DMAP1 TTC7B KALRN TOLLIP PLD2 CSDC2 C1QL2 TNFRSF1A PLOD3 TAOK2 SDF4 MSTO1 ZER1 GNG7 GLI3 COMT HAPLN3 TSPAN14 RNF25 RGR AP2A1 CERS1 NPRL3 RANBP3 SPG7 CLN3 BRD3OS KCTD8 HAGH KIF24 EIF3G CASKIN1 NCOR2 TTLL6 PCNX3 ANO8 SDS ABL1 TEAD3 RELA NPRL2 CD200R1 SLC52A2 DRG2 PPFIA1 EPHB3 SMARCB1 PTOV1 DLG4 PLPP3 POLD2 FBXO10 SCAMP4 GTF2IRD1 TXNDC12 ZNF175 B4GALNT4 CYP46A1 CDAN1 NECTIN2 PIP5K1C NUPR1 CLPB ACO2 LDB1 ZNF775 ZNF341 GAK TNRC18 HACD2 NDST2 HSPBP1 ZFTRAF1 USP36 RIN2 GPS2 ECSIT INTS15 PTPA HEXIM2 GM2A CDK11B CALCOCO1 ZNF785 UBE2E1 ARHGEF3 TTLL3 SBK1 PPIL2 PHC2 ACY1 PUF60 AP2M1 STRN4 PI4K2A RUSC2 RAD9A PSMC4 COL23A1 PLAGL2 B3GALT4 CYTH1 AGBL5 GPR137 GPRC5C FKBP10 FMN2 CABIN1 MICALL2 INTS1 RHCG CDK10 NUDCD3 NT5C1B RNF167 DCXR WBP2 PYCR3 NTNG2 SHROOM1 TBL2 TNS2 TSHZ1 CAD FBXL7 PRODH CHCHD10 SCO2 USP30 GRB2 PLXNB3 SCARB1 BSG TMEM69 DGCR2 CTSB ABHD11 GNA12 ACIN1 NCAM1 MTHFSD PPP1R26 VANGL2 HSFX1 ADPRS USP35 FBXL18 GPR37L1 LRRC8A SRRM1 DHCR7 KIF1A ABCA2 TEP1 ZHX2 RAB36 OAF YPEL3 VANGL1 LRPAP1 TAF13 PGAM5 GATD1 PBX2 GGA3 MT2A ABCC10 PLA2G5 SALL1 SRC INPP5K ENTPD2 MDGA1 PLOD1 GYS1 NR1D1 FBXO6 SMPD3 COG1 PRDX2 RABL6 LMF2 TMEM127 SUPT5H MAPK8IP3 ANKFN1 WWP2 PRR5 SNX33 FICD INTS5 EFNB1 TMEM54 ASMTL TNFSF13 PODXL2 AURKAIP1 BCAN SELENBP1 ZNF512B LRP10 ZFYVE27 NAT14 ESRRA AGPAT3 TBC1D22A SLC25A48 DIDO1 STK25 JMJD4 ZBTB9 AAAS FASN TYRO3 OMG SHPK FAM89B SPSB3 DOP1B CDIPT HAUS7 SUMF1 WDTC1 RAPGEF1 AMZ1 LRRC73 SHISA4 BRAT1 TRIM46 AMBRA1 DNAJB2 ZZEF1 PRICKLE3 COMMD4 TADA3 ALKBH2 GPR75 NDUFAF3 CD81 GANAB LYPLA2 TMEM39A PRR14 YIPF3 MUTYH DNAJA3 SLC27A1 INHBB POMGNT1 PRMT7 PLEC MAPK4 FAM43B PIANP LAMP1 SH3BP2 METTL2A ZFYVE26 NFIX BAHD1 TUBA4A WNT7A WDR45 MTFR1L TSC22D4 MRPL41 TBC1D17 SMARCD3 VPS9D1 GTF3C1 CCAR2 EXOSC10 LRP5 POM121 PCSK5 GNAZ CBR1 UQCC4 CKB ABHD17C DNER PORCN PHLDB1 TBR1 POU2AF3 HSBP1L1 SETD1A RYR1 SPON1 DDX11 HRAS SIK3 TUBB2B ALDH4A1 POLG ZDHHC16 ZHX3 PRICKLE2 TCF4 PLCD3 PLSCR3 COQ9 EEF1D WHR1 OBSL1 TCTN3 ZMYND15 FOXRED1 KLHL25 TKT SACK1H AP3D1 TMEM94 DMAC2 VWA8 SDC2 PLXNB1 ITIH4 ADGRG2 MMP15 TNK2 CENPO DCTN3 NSUN5 TMEM132A YEATS2 CORO2B REEP2 RHOC AKT2 PIK3C2B ELOVL5 ANKRD52 EXOC3 NCSTN RRS1 SIDT2 NFATC2IP ACTN1 MRPL38 SLC33A2 ZNF853 AKAP13 HVCN1 RDH11 HRNR CYTH2 PPP2R2C TMEM208 SLC4A3 IMP4 CECR2 CCDC80 DENND2A WDR6 DAGLA PYROXD2 STOML2 C1R GPRC5B CDC42EP4 SLC29A2 NUDCD2 ZMYM3 FAAH ARID3B ATXN7L2 FLYWCH2 ARMC9 SALL2 C19orf44 PRKCD TTYH2 IVD H2AC20 MYO19 ADAM15 ADRM1 METTL26 FLNA LMOD1 DENND6B NR1H2 POLA2 DCHS1 GSTM2 EIF3D SLC7A10 MTMR3 WDR46 RALGDS DTYMK PCDHGC3 CYBC1 SNAPC1 THOP1 SLC6A1 ABHD4 MECP2 MCM3AP YIPF2 RFX4 LAMB2 APMAP C16orf89 VASH1 DNTTIP1 PLEKHG2 SLC12A4 SLC6A11 MBOAT7 BAP1 TCF7L2 SH3PXD2B PFKFB4 ERN1 GPR161 AKT1 PIK3R3 NOP2 SHROOM3 UBE2O RGS11 CYP27A1 POFUT1 AP5S1 LENG8 GLIS3 PEX12 NDST1 BGN ZSWIM1 SH2D3C CHPF2 WIZ URGCP RNF40 SNAPC4 DVL1 POM121C HSD3B7 ROGDI SYVN1 SPAG7 CDC42SE1 BRMS1 HGS KIF3C SLX4 MAFG PIGT PMPCA PQBP1 FBXL14 AP1M1 VPS28 PSMB10 EFR3B PHACTR4 SESN2 DPP7 ARHGAP23 LAMTOR4 NAA60 NIBAN2 MED22 GOLGA1 ALYREF HAP1 MYL6B BCL6 FASTKD4 RLBP1 CCDC142 F8A1 AGRN ARHGEF10 BCAP31 CRB2 FAM174C ARHGEF18 PC CLPP PNKD PACSIN2 GAREM2 SUPT7L AGPAT1 ASL ATP6V0C DIPK1C PLCB3 G6PD GCN1 KIFC2 CCDC12 POLR2I BBS4 NPDC1 KSR1 GALNT16 TRIP6 PDE9A C1QTNF5 MNT ENTPD6 ARMC6 DDIT4 CASS4 BCR ZBTB40 PGBD5 ARHGEF4 PDLIM4 NLGN4X GIPC1 LY6G5B NIM1K CHERP CCL27 ZMIZ2 GLI1 LSM10 AP3B2 SIAH2 SLC25A29 ZNF76 SAMD10 ARHGEF11 SRGAP3 PMM1 TEX264 SPATA20 SP2 SPOUT1 CAMKK2 CEP164 BDH1 LGI4 ANXA11 DGCR6L ZNRF1 NRBP1 MBD1 AKNA NUP210 ITGA7 TRIM26 HSPA6 GSN PDLIM2 RFT1 SEC24C NATD1 MT3 HNRNPUL1 ATP1A3 ECHS1 ITGB5 HECTD3 CAPN5 USP5 TM7SF2 SUGP1 FLII TUBB4B POLM KDM2A GDI1 TMEM9 PRKAB1 GLIS2 DENND2B NCAPH2 XKR8 NDUFS8 GSK3A PRRC2A WDR27 TRABD SPDYE5 CCDC160 PRCC PGAM2 DGKD ACTR1B COL6A1 RNF43 SPPL2B GRHPR EDC4 CCNK CCDC92 KDM4B ACSBG1 CNOT12 ZDHHC24 CCDC85C HIGD2A ANGPTL4 HEATR4 SDC3 RPS9 CES2 RTKN EVI5L WDR81 CLPTM1 SP5 ZNF592 GNAI2 CYB561D1 TUBGCP6 CRTC1 ZNF551 DBN1 TBC1D9B DBNDD1 SDSL TRIM28 BAG6 SAMD1 ORAI1 PIPOX SGSM2 H2AX PLCD1 GPR146 SPRY3 UBXN1 NCS1 ARF5 PLBD2 EMID1 RPTOR SLC25A1 SMPD1 GPKOW C18orf21 APRT ACVR1B DGCR6 SLC22A17 LINGO1 OXLD1 SLC25A6 SPDYE2 BRPF1 ODAD3 PYGB MCOLN1 ZNF140 ADORA1 ZNF362 GCAT NUDT4B NPTXR TMEM43 LSM14B RPS19 HS1BP3 FAF2 CLSTN1 AUP1 INCA1 UBALD2 SAMD4B MANBAL NBL1 RHOB KCNAB3 CACNA2D2 TIMM13 OLFM1 KEAP1 CASTOR1 NOTCH3 GTF2F1 NALF2 VARS2 GLMP TUBG2 RNPS1 NLE1 HEPH SNAP91 TCF3 STK11IP SERPINB6 SLC38A12 SIRPB1 ADGRL1 SPPL3 TMEM120A XRCC1 AGFG2 CAPG CBX7 SEMA6D RAB11FIP3 PRPF8 SHC2 NARF PLTP TRAF3 TTLL12 HIP1R TRAK1 EXOC7 MED29 CRAT SLC12A9 FURIN NUCB1 DTX3 C11orf24 CCS CNTROB FHIP1B ACER3 USF2 ZNF446 GNAO1 MAPK12 SIN3B RBM10 CC2D1A RGMA MRTFA RUSF1 SELENON BAHCC1 SYT17 PPRC1 TBC1D10A MRGBP FTSJ1 AGAP3 EVC SPINDOC PXMP2 PDZD4 NELFA RANBP10 ANKRD39 ZSCAN5A IPO13 ATP2B2 GTF3C2 DPYSL5 DNASE1 TNFAIP2 RAB24 ARHGAP31 FADS3 PIEZO1 ADAMTSL4 NACC1 WRAP73 DAG1 SLC39A12 ECE1 TEKT1 SMIM29 RNF31 PPP6R1

Column: 41514_2023_122_MOESM1_ESM.xlsx-supplementary_table_4-826_common_elements_in_ENHO_simple_ve_and_Age_-ve
Caption: transcript as bait was re-calculated using donor age as a covariate. This approach identified 75**2**  Supplementary dataset
Genes (819): MAN1B1 LFNG DDB1 ANXA11 GTF2F1 GPAA1 ZNF444 TNFRSF1A CELSR2 GANAB PRRC2B RHBDF1 CDIP1 CUEDC2 ATP1A2 WBP2 TRIM32 BCKDK EFR3B BRMS1 MAF1 YIPF2 MSN PPM1F AIP SLC12A4 CCAR2 SLC13A5 PLCD3 P4HB CRAT DPF2 LRRN2 CTDSP2 ADCY3 NRBP1 NABP2 ARNT2 CCM2 NCSTN PPP1CA NYNRIN POLR3H GSN DEGS1 CD81 MAP2K3 FBXO6 STAT5B POLD2 COL4A2 PNPLA6 LRPAP1 CBX7 CDK16 FUOM H2AC20 PAQR4 LSM10 HDGFL2 TIMM13 SLC38A3 TPRG1L COG8 IMP4 JAM2 ALPL MCRIP1 XYLT2 CACNA2D2 CTNNBIP1 GAREM2 ASTN1 PIGS TFIP11 MRPL13 MXD4 ZFAND2B SERPINB6 RALGDS TEP1 CLPTM1 LSM14B DMAP1 XAB2 FAM168A UQCRC1 HECTD3 SLC66A1 ZNF446 HIRIP3 ERGIC1 ETV6 DNTTIP1 NLGN2 AGPAT1 IDH2 SMARCD3 MPG FHL3 ELOB NPHP4 FCGRT LETM1 NPR2 BCAN FURIN RHOC EHD1 EMID1 SLC16A13 TM9SF4 MNT USP5 RCC1L ECHS1 TUBB3 TRIM5 FEM1A JMJD7 STMN3 YIPF3 GCN1 GNA12 TBC1D25 R3HCC1 C16orf89 SLC44A2 SLC41A3 HOMER2 ALDH4A1 ASAP3 ACP2 KLHL26 PRMT7 PSMD3 RAB34 SLC29A2 CCDC142 PIK3R2 PDE6D GRN RNF26 RAMP1 ACSBG1 RELA ECH1 TSC22D4 TMEM132A PRKCD DCTN1 ZMYM3 NUDT17 TP53 TNPO2 CAMKK2 TMEM208 APBB1 VSIR POMGNT2 PHGDH PPP2R1A TKT BCAP31 PDIA4 PHLPP1 TBC1D17 CTSA SLC38A10 ARMCX5-GPRASP2 BLTP2 TMEM9 CD2BP2 RTL10 DDOST KDM4B RFT1 TNC DMAC2 DCTN3 PITPNM2 RPL8 SDS TMUB2 KCNA4 PDLIM2 FASN PIPOX ECI1 ADPRS POLG UROD CIZ1 HIGD2A STOML1 ITGB5 TUBB2A FZD8 PCBP4 TTYH2 CAPG DDX54 AGRN SMPD1 GBF1 ARMC5 VPS28 GNB1 COPE MRPL14 ABHD16A BCR MPV17L2 EPHB3 BGN CLTCL1 ZSCAN5A POMGNT1 TNRC18 TMEM91 SLC35A4 ASMTL SYNGR1 LGMN VARS2 TMEM198 C19orf53 SHPK TST TMEM175 PRRC2A POLR2J3 FBXL18 SPTLC1 SLC25A19 INF2 POFUT1 SYT11 GNG7 CLSTN1 ABHD14A OAF MT3 GPSM1 EIF2B5 EIF5A FBXO10 IVD RHBDD2 PTOV1 CSRP1 RAB4B ASCC2 WDR20 DENND2B IRF2 TMEM214 DTNBP1 EXOC3 H2AX CLIP2 TRAFD1 POLR3D DDX19A LMF2 SOX13 GPR162 PERP DBN1 MLX GADD45GIP1 METTL26 MTHFSD ARRB1 NUCB1 PRR5 TSPO ALDH3B1 BCL7C SPRN CCDC86 ACO2 STUB1 THOP1 ATG4B ZNF785 ARMC6 G6PD LYNX1 LAMTOR4 BOC APC2 GPR108 LRP10 MVD CHPF2 SF3B5 ARMC9 ARFGAP2 NUDCD3 SNTA1 MASP1 TMEM115 ALYREF YIF1B USP19 VPS11 DENND2A UBAP2L TRAF7 RXRB TAPBP NDUFA13 PI4K2A TCF25 SPATA2 HHIPL1 PSAP CALCOCO1 NISCH ALG12 URGCP ACTN1 MSRB1 WBP1L PTK2B VASH1 ADGRB2 ATXN2L AP2A1 ZNF629 SCAP LYPLA2 NLRX1 EFEMP2 SSC5D SELENBP1 MCM5 TUFM GRB2 SEC14L2 PPP1R16A TUBA4A CLN3 PMM1 RUNDC3A LMAN2 KAT8 POLRMT NATD1 CABLES1 MAPK4 CUL7 PEF1 SCUBE1 ADD1 ENTPD6 DHX30 RFXANK GALNT16 WFS1 MINK1 POLR2L SKIC2 TGFBRAP1 DHRS3 CHPF SUPT5H PIGT B3GAT1 LRRC8A DNAJC5 DRG2 PRPF40B JADE2 POMT2 TRPC4AP HSF1 PLOD1 CHMP1A TEX264 MAGED4B ZBED1 SHROOM1 ATG2A ACTR1A LAMP1 PLEKHJ1 SLC27A1 MRPL4 NOSIP APCDD1 PLA2G15 FAXDC2 GALE ZDHHC24 PRDX2 NDUFV1 LRRTM1 COQ9 AMBRA1 ZDHHC3 LRP4 GAMT RPL36 CTDSP1 SUMF1 PNKD PRR3 FADS2 COL4A1 SMG6 CHST10 SLC75A1 SLC22A6 HES6 PSMB10 ECSIT GPER1 PSMF1 PODXL2 ENTPD2 COQ8B HDAC11 ATP6V0D1 PAFAH1B3 ZMAT5 RAB1B ARID5A KLHDC9 SLC35F6 NHERF1 VWA1 TRAP1 ABCF3 ADAMTS10 ADAMTSL4 PTGDS ATP1B2 NCS1 SEC24C GPI PHC2 AP5S1 PLAC9 VPS4A TCN2 CAD PACSIN2 ADAM15 ZDHHC16 HSPBP1 GNA11 LRRC41 SLC2A1 FARSA NOTCH3 ESYT1 RNF40 KCNC4 MVK WDR45 LGR6 MRGBP TEX261 CTSB ARF5 PRAF2 RYR1 TYRO3 LZTR1 TMEM120A CRB2 AGFG2 MRPL57 NT5C CRTC1 ZFYVE27 GM2A PPP1R13B NOP16 TBC1D13 VPS52 USP20 STAU1 LRRC3B JMJD8 TRAPPC9 MANBAL SLC25A6 CTSD PIANP H1-4 PPP1R10 EVI5L AP1B1 CD320 PIP5K1C PLEKHG3 OBSL1 OXLD1 RAF1 HIP1R MRPL53 NSUN5 TTLL4 DIPK1C RGL1 SAMM50 RPS19 CORO1B PYGB DHDDS GDI1 POLDIP3 TADA3 TMED1 PYCR2 PSMD13 FAM20C RAB11FIP3 VAMP2 SLC39A7 HSD3B7 NAA60 PUF60 ARL8A SIRPA B3GAT3 GNAI2 SLC27A3 NEURL4 MAST3 NAA10 GNPTG SPACA9 NUDT1 HDHD3 S100A1 SMOX BCAR3 GGA3 NDUFS6 STK40 CDC42EP4 IP6K1 NSDHL TPPP3 ABTB2 SIGIRR GBA2 PCDHGC3 HVCN1 MPP2 CD151 CDC42SE1 RNF167 POU3F4 IFT27 EXOC7 MFGE8 SF3A1 DNAJB12 MTA2 PRXL2A CSNK1E TMEM63B QPRT PLCD1 KLF15 SLC45A1 MCOLN1 PSMC4 RRP7A HMOX2 ANAPC11 MRPL38 ABHD12 PCYT2 MED8 XRCC3 SEC13 TRIM26 GCDH G6PC3 NIBAN2 BET1L LGALS3BP TUBB2B PLEKHM1 SLC35B2 ZNF764 SLC6A11 SCAMP2 ABHD11 MTOR HNRNPL SSNA1 DELE1 TMEM222 ACTR1B SORCS2 ZNF672 SLC50A1 FJX1 BRPF1 MT1X RDH11 ASTN2 ELMO2 VRK3 TTYH3 ZFTRAF1 FAM53B NUP62 AGTRAP C1R SMARCB1 ABHD4 KCTD17 GRHPR ZFP64 TCTN3 METTL2A DDX56 LRRC4B FKBP10 NPLOC4 RANBP3 PRKCSH FAM234A DDAH2 KLHL25 PRPF31 GIPC1 SCARB1 TMEM179B INPP5K MAST2 IGSF1 CYP27A1 CLU EIF3G RAD23A USE1 TNFSF13 CLPP STOML2 ZER1 NUBP2 RAB5C SPNS1 GYS1 WWP2 DCLK2 SALL1 UBXN1 EIF4G1 SARDH ASIC1 INPPL1 CAPNS1 UPF1 MYORG USF2 ACD WDR46 IGF2R SLC68A1 RPS19BP1 H1-2 SNRNP200 RAB36 ZFP41 PRPF8 MTFR1L SNX29 GPRC5C BAHCC1 PKNOX1 SESN2 VIPAS39 PLD3 PLEKHO2 TRIM47 DYRK1B MRPL41 POM121 PSMC3 ATG9A ISYNA1 PEDS1 TMEM141 LRSAM1 TRAF2 ALG1 TOM1 KIF3C ADGRG1 NKAIN4 TRMT61A HACL2 KCTD13 TICAM1 PDPR FGFR1 STIM1 WWOX RUVBL2 PML EPHX1 PRELID1 PYGM NDUFA3 ITPK1 BAP1 MAPK3 MT2A PRKAB1 WIPI2 GATD1 AP3B2 APMAP HEPN1 BAG6 CDIPT NLE1 EHMT2 ANKRD27 ALKBH7 WDR81 AUP1 CKB H6PD PXMP2 ACSF2 RPUSD3 BRAT1 SLC25A1 BRINP2 GPR37L1 SYVN1 NR2F6 NPRL3 TUT1 NPTXR MLC1 DTX1 MUL1 FARP2 COX5B CCDC85C CLK3 MAPKAPK3 ARF1 PHLDB1 DTYMK DNM2 RIC8A EIF3D PTGES2 ZNF688 ARHGAP1 ABCB8 TNIP1 AP1M1 USP11 TBC1D9B DGCR6L PIK3C2B CTF1 DHCR7 SDC3 HEPACAM HK1 TM7SF2 IPO13 MYL6B PREX1 PC RAB11FIP5 FLOT2 PTDSS2 SMIM29 MOSPD3 RING1 OAZ1 NRSN2 YKT6 PPP5C PLGRKT RAVER1 SCAMP5 TAB1 PANX2 STRIP1 CLEC18B JMJD4 BBS4 PREB ATP6V0E2 APEH FASTKD4 GPKOW RTKN ANXA6 TBC1D22A NEK8 NARF NLGN3 THEM6 EDF1 SPINDOC SALL2 TIMP3 CBR1 ALDOA MYH9 AK1

Column: 41514_2023_122_MOESM1_ESM.xlsx-supplementary_table_4-Unnamed_41; 41514_2023_122_MOESM1_ESM.xlsx-supplementary_table_5-Simple_Correlations_r_0_7
Caption: transcript as bait was re-calculated using donor age as a covariate. This approach identified 75**2**  Supplementary dataset
Genes (237): CD83 TEX15 RANBP2 VPS8 GOLT1B PLEKHA5 WEE1 ECT2 RBM41 FAM169A SRP54 HNRNPU MLH3 DNAJB14 SESTD1 AP4E1 PBDC1 FABP3 AMY1A PTPRK USP34 FAM107B FNIP2 ZW10 ERBIN MTMR2 ARL4C AMD1 ZNF256 RASSF8 MYEF2 ANKRD28 ZNF407 ZNF624 ANKRD50 PNRC2 CRYZL1 SETX TAS2R30 PUS7L TARDBP NIPSNAP3B TOMM70 RAD54B SLC35B3 GRIA4 FKBP5 RARB HDX NAP1L5 RHD CNTN1 STRN3 TAF9B THG1L TTN ERCC6L2 F11 WDSUB1 TTC3 TMPRSS11D ADSS2 ZNF711 MTF2 OPA1 BBIP1 TMEM17 CLGN ARG2 SPOPL DNAJC13 TSGA10 MEF2A DDX18 DENND2C ZNF676 RWDD4 TEX9 FAM133B GLS DDX60L AEBP2 ZC3H6 ATP11B FAM24B SLC38A6 PPFIA2 ADAM10 MBNL1 DOCK9 NABP1 ZNF283 CAB39L CDC7 FRA10AC1 B3GNT5 CHORDC1 YTHDC1 MYLK FXR1 AK9 WAPL ARMCX3 OXSR1 ZNF14 ZNF20 IER3IP1 STYX SKIL SYNJ2 ARHGAP21 SWAP70 MAGOHB SNRNP48 RGS17 TCEAL7 PEG3 LNX1 LRRFIP2 ZNF483 NEBL IGIP TMEM144 SCP2 ADAMTS1 CDKL2 ZBTB11 MYO5A TMEM255A OTUD4 CPNE8 ZZZ3 TASOR CLEC5A TRIM44 SYCP2L ZEB1 ZNF727 CCP110 LOX GNAI1 EIF1AX ZNF597 CREB5 PLK2 ARAP2 GFRA1 CDV3 ZWILCH BRD10 REL REST CCDC25 GRIK2 NSUN6 ELAPOR2 GOLGA6L10 SRPK1 ADAM20 ECHDC1 SNAP23 CNOT6L HNRNPH3 MIPOL1 NUDT6 PLEKHA1 DAAM1 ABHD5 ZNF208 NECAB1 PTPN20 ZNF121 HBS1L FAM89A QSER1 VPS13A DCUN1D5 ZBTB41 POLR1F LNPK API5 NOP58 TARS3 YOD1 FBXO32 ATP2B1 ZDHHC20 BCAS2 YES1 MTR RGPD5 ZNF267 METTL18 HOOK1 HNRNPA3 SEMA3D TM9SF3 ZHX1 SMC2 TMEM74 ICE2 CCDC190 PELI1 KMT5B ABRAXAS1 ATXN3 CATSPER3 LRRIQ1 PCDH9 ZNF766 STX19 PPP1R9A SENP2 RLIM COL25A1 APPL1 GMCL1 FMR1 ZNF709 PPP1CC WHAMM CTPS2 LPAR3 ZNF112 PPTC7 RBPJ CSGALNACT2 GUF1 LMO7 NAPB ALMS1 ZNF221 CDKN2B DUSP10 CEMIP2 SAV1 KCNAB1
